Gene lists read by software from the paper's tables and supplementary files (Rummagene). Names were converted to human gene symbols, whatever the organism studied; row order is not kept.

Genes (11): DNMT1 HDAC5 HDAC8 HDAC1 HDAC2 HDAC4 HDAC10 DNMT3B HDAC11 HDAC3 HDAC7
Column: 40246_2022_410_MOESM6_ESM.xlsx-Sheet1-Supplementary_Table_6_Expressions_of_HDACs_and_DNMTs_analyzed_by_RT-qPCR
Caption: Finally, we detected the mRNA levels of HDACs (Fig. 4A, Additional file **6**)  Additional file 6: Table S6. Expressions of HDACs and DNMTs analyzed by RT-qPCR

Paper: PMC9429776
